Gene lists read by software from the paper's tables and supplementary files (Rummagene). Names were converted to human gene symbols, whatever the organism studied; row order is not kept.

Genes (9): GSTA4 HPRT1 TLR4 SOD1 HSPA1A GSTM2 ACTB CAT TTPA
Column: main.nxml-Table_3-Gene1

Paper: PMC12906177
